Source: Rummagene, which extracts columns of genes from supplementary tables. Genes are given as human symbols even where the study used another organism, and not in the table's order.

Genes (19): C2, CETP, CTSL, CXCL12, FABP3, HMOX1, LGMN, LILRB5, LYVE1, MARCO, MMP19, NDST3, RND3, SCD, SDC3, SELENBP1, SLC16A9, TMEM37, VSIG4
Column: cir-25-0031_figure_s2_suppsf2.pdf-0-CD5L

Genes (20): C1QC, CD163, CFD, CTSW, DST, FCN1, FRMD4A, GRSF1, GZMB, KIF2A, LAMP3, MARCO, MRC1, NKG7, PRF1, S100A8, S100A9, SLC40A1, SLCO2B1, VCAN
Column: cir-25-0031_figure_s2_suppsf2.pdf-0-Unnamed_2

Genes (26): ADRB1, C2, CD163, CETP, CTSL, CXCL12, FABP3, GFRA2, HMOX1, LILRB5, LYVE1, MARCO, MMP19, MS4A4A, NDST3, RND3, SELENBP1, SLC16A9, SLC1A3, SLC40A1, SUCNR1, TIMD4, TMEM132E, TMEM26, VCAM1, VSIG4
Column: cir-25-0031_figure_s2_suppsf2.pdf-0-CD5L_1

Genes (6): CAVIN2, HLA-DPA1, HLA-DRB1, NFKB1, PF4, TUBB1
Column: cir-25-0031_figure_s3_suppsf3.pdf-1-HCLAD-D68PB1

Genes (6): CAVIN2, HLA-DRA, HLA-DRB1, NFKB1, NRF1, TUBB1
Column: cir-25-0031_figure_s3_suppsf3.pdf-1-HLA-DPA1

Genes (27): ATAD2, CD44, CKS2, CTSD, ERO1B, FCN1, FNDC3B, H2AZ1, H4C3, HMGB2, HMGN2, IER2, MCM5, NASP, NUSAP1, PCNA, PSAP, RBM47, RFC2, RPA2, SLBP, SMC4, STMN1, TIMP1, TUBB, USP1, WARS1
Column: cir-25-0031_figure_s5_suppsf5.pdf-0-APOC1

Genes (26): ANPEP, APOC1, APOE, AQP9, C1QB, FCGR3A, FCHO2, FCN1, FMNL2, FOLR2, FRMD4A, FRMD4B, LGMN, LIPA, PDK4, PLTP, S100A4, S100A6, S100A8, SLC11A1, SLC40A1, SLCO2B1, SPATS2L, THBS1, VCAN, VSIG4
Column: cir-25-0031_figure_s5_suppsf5.pdf-0-C1QA

Genes (7): C2, C3, C4A, C5, C6, C7, C9
Column: cir-25-0031_table_s1_supps1.xlsx-Colon-cluster

Genes (16): HLA-DMA, HLA-DMB, HLA-DOA, HLA-DOB, HLA-DPA1, HLA-DPB1, HLA-DQA1, HLA-DQA2, HLA-DQB1, HLA-DQB2, HLA-DQB3, HLA-DRA, HLA-DRB1, HLA-DRB3, HLA-DRB4, HLA-DRB5
Column: cir-25-0031_table_s2_supps2.xlsx-Foglio1-Unnamed_2

Genes (21): CCL5, CST7, EFHD2, EOMES, F2R, GNLY, GZMA, GZMB, GZMH, GZMK, GZMM, IFNG, IL1B, IL2, IL32, IL4, KLRB1, NKG7, PRF1, SLAMF7, TNF
Column: cir-25-0031_table_s2_supps2.xlsx-Foglio1-Unnamed_3

Genes (934): ABCA1, ABHD17C, ABHD5, ABI1, ABL2, ABR, ABTB2, ABTB3, ACBD3, ACOD1, ACSL1, ACTB, ACTR3, ADA, ADAM19, ADAM9, ADM, ADORA2A, AFF4, AGAP3, AGO2, AGPAT4, AHR, AIF1, AKAP13, AKIRIN2, AKNA, AKR1A1, ALCAM, ALDH1A2, ALDH2, AMPD3, ANAPC11, ANKLE2, ANKRD12, ANKRD22, ANKRD37, ANKRD44, ANO6, ANTXR2, ANXA2, ANXA5, AOAH, AP2S1, AP3B1, AQP9, AREG, ARF3, ARF5, ARFGAP3, ARHGAP10, ARHGAP15, ARHGAP31, ARHGAP9, ARHGDIA, ARHGDIB, ARHGEF1, ARHGEF2, ARL4A, ARL4C, ARL8B, ARMH1, ARPC4, ASAH1, ASAP1, ATF3, ATF5, ATF7IP2, ATOX1, ATP13A3, ATP1A1, ATP2B1, ATP2C1, ATP5F1E, ATP5MF, ATP5MJ, ATP5MK, ATP5PD, ATP5PF, ATP6V0B, ATP6V1F, ATP6V1H, AZIN1, B4GALT1, B4GALT5, BACC1, BACH1, BANF1, BANP, BASP1, BAZ1A, BCAR3, BCAT1, BCL2A1, BCL6, BEST1, BID, BIN2, BIRC3, BLOC1S1, BMAL2, BNIP3L, BTBD7, BTG2, BTG3, C11orf96, C1QA, C1QB, C5AR1, CALCRL, CALM2, CALR, CAMTA1, CAPZB, CARD16, CBLB, CCDC200, CCDC88A, CCL2, CCL20, CCL3, CCL3L1, CCL4L2, CCL5, CCND3, CCNH, CCNI, CCR7, CCSER1, CD109, CD14, CD163, CD1C, CD247, CD274, CD300E, CD302, CD37, CD3D, CD3E, CD40, CD44, CD58, CD59, CD63, CD69, CD7, CD74, CD83, CD86, CD8A, CD96, CDC37, CDC42, CDK14, CDK17, CDKN1A, CDKN1B, CELF2, CEMIP, CEMIP2, CEP170, CERS6, CFD, CFL1, CFLAR, CHCHD2, CHD1, CHMP1B, CHMP2A, CHMP4B, CHST15, CIITA, CIMAP1B, CIRBP, CLCF1, CLEC10A, CLEC2B, CLIC1, CLIC2, CLIC3, CLIC4, CLIP2, CLIP4, CMC1, CNBP, CNDP2, CNOT2, CNOT6L, COPE, COX17, COX5B, COX6A1, COX6B1, COX6C, COX7A2, COX7B, COX8A, COXFA4, COXFA4L3, CPVL, CRADD, CREG1, CRIP1, CRTAM, CRYBG1, CSF2RA, CST3, CST7, CSTB, CTNNA1, CTSB, CTSC, CTSH, CTSW, CTSZ, CUL1, CUX1, CXCL1, CXCL10, CXCL2, CXCL3, CXCL8, CXCR4, CYBA, CYBB, CYFIP1, CYRIA, CYTIP, DAPP1, DBI, DDIT4, DDT, DDX3X, DDX3Y, DEK, DENND5A, DMXL2, DNAH17, DNAJB1, DNAJB11, DNAJC3, DNMBP, DOCK4, DOT1L, DRAM1, DSE, DUSP1, DUSP2, DUSP4, DUSP6, EDEM1, EEF1A1, EEF2, EEIG2, EFHD2, EGR1, EHBP1L1, EHD1, EIF2S3, EIF3E, EIF3F, EIF4A1, EIF4B, EIF4E, EIF5A, ELOB, ELOC, ELOVL7, EMD, EMILIN2, EMP3, ENG, ENO1, EPB41, EPB41L3, EPSTI1, ERBIN, EREG, ETS1, ETV3, ETV6, EVI2B, EVL, EZH2, FAM107B, FAM177A1, FAM20A, FBXO11, FCER1G, FCGR2A, FCGR2B, FCGR3A, FCGRT, FCMR, FGD4, FGL2, FGR, FKBP11, FKBP1A, FKBP2, FKBP5, FLI1, FLNA, FLNB, FLOT1, FN1, FNBP1, FNDC3B, FNIP2, FOS, FOXO3, FTH1, FYN, G0S2, G3BP2, GAB2, GABARAP, GABARAPL1, GAPDH, GAS6, GATA3, GBP1, GBP2, GBP4, GBP5, GCH1, GFOD1, GJB2, GK, GLA, GLIPR2, GLS, GLUL, GNA12, GNA15, GNAI2, GNAQ, GNAS, GNB1, GNG2, GNG5, GNLY, GPCPD1, GPR132, GPR137B, GPR157, GPR183, GPR65, GPR84, GPRIN3, GPX4, GRAMD1A, GRB2, GRINA, GRN, GSN, GSPT1, GSTO1, GUK1, GYG1, GZMA, GZMB, GZMK, GZMM, H3-3A, HCLS1, HCST, HERPUD1, HIF1A, HIP1, HIVEP1, HIVEP2, HIVEP3, HLA-C, HLA-DMA, HLA-DMB, HLA-DPA1, HLA-DPB1, HLA-DQA1, HLA-DQB1, HLA-DRA, HLA-DRB1, HLA-DRB5, HLA-E, HMGA1, HNRNPC, HNRNPM, HNRNPU, HS3ST3B1, HSP90B1, HSPA5, HSPA8, HSPD1, HSPH1, ICAM1, ID2, IDI1, IDO1, IDS, IER3, IFI30, IFITM1, IFITM3, IFNG, IFNGR1, IFNGR2, IFRD1, IGSF6, IL10, IL12RB2, IL1A, IL1B, IL1R2, IL1RN, IL2RB, IL32, IL4I1, IL6, IL6R, IL7R, INHBA, INPP5D, INSIG1, INTS14, IQGAP1, IRAK2, IRAK3, IRF1, ISG15, ISG20, ITGA4, ITGA5, ITGAV, ITGAX, ITGB2, ITGB8, ITK, ITM2B, JAML, JARID2, JUN, JUNB, KCNAB2, KCNE1, KCNMA1, KCNN4, KDM6B, KDM7A, KHDRBS1, KIF1B, KIFC3, KLF2, KLF3, KLF4, KLF9, KLRB1, KLRC1, KLRC2, KLRD1, KLRK1, KMO, KYNU, LACTB, LAIR1, LAMP3, LAP3, LBH, LCP1, LCP2, LEPROTL1, LGALS1, LGALS3, LHFPL2, LILRB1, LILRB2, LILRB4, LITAF, LMNA, LPXN, LRP1, LRRC8C, LRRFIP2, LTA4H, LYST, MAFF, MAML2, MAMLD1, MAN2B1, MANBA, MAP2K3, MAP3K5, MAP3K8, MAP4K4, MAPKAPK2, MAPRE2, MARCKS, MARCO, MB21D2, MBOAT7, MCEMP1, MCL1, MCOLN2, MDM2, MED13L, MEFV, METRNL, MFSD1, MGAT1, MICOS10, MIF, MIS18BP1, MMP9, MOB3B, MPZL1, MSR1, MTHFD2, MTSS1, MVP, MXD1, MYBL1, MYL6, MYO1E, MYO9B, MYOF, N4BP1, NABP1, NAMPT, NAPA, NBPF10, NBPF14, NBPF19, NBPF26, NCOA4, NCOR2, NDUFA1, NDUFA11, NDUFB1, NDUFB2, NECTIN2, NEDD9, NFAT5, NFATC1, NFE2L2, NFKB1, NFKB2, NFKBIA, NFKBIE, NIBAN1, NIBAN2, NICOL1, NINJ1, NKG7, NKTR, NME2, NOCT, NOTCH2, NOTCH2NLC, NPC2, NPTN, NR4A1, NR4A2, NR4A3, NRP2, NUCLEOLIN, NUMB, OAZ1, ODC1, OFD1, OGFRL1, OLR1, OSBPL8, OST4, OTUD1, OXNAD1, OXSR1, P2RX7, P2RY8, P4HB, PACSIN2, PAFAH1B2, PAG1, PALM2AKAP2, PAM, PARP14, PARP8, PBXIP1, PCBP1, PCM1, PCSK5, PDCD4, PDE4A, PDE4B, PDE4DIP, PDIA3, PDLIM5, PDSS1, PEA15, PEAK1, PECAM1, PELI1, PER1, PET100, PFKFB3, PFN1, PHF20, PHLDA1, PHLDA2, PHLPP1, PHPT1, PICALM, PID1, PIK3AP1, PIK3CB, PIK3IP1, PIK3R1, PIK3R5, PIM1, PIM3, PIP4K2A, PKM, PLAU, PLAUR, PLCB1, PLD1, PLEK, PLEKHB2, PLIN2, PLSCR1, PLXNC1, PMP22, PNP, PNRC1, POLR2L, POMP, PPA1, PPARD, PPARG, PPDPF, PPIA, PPIB, PPIF, PPM1L, PPP1R15A, PPP1R16B, PPP1R18, PPP2R5C, PPT1, PRDX1, PRF1, PRKX, PRNP, PSD3, PSMA6, PSMB10, PSMB3, PSME1, PSME2, PSTPIP2, PTGS2, PTK2B, PTPN1, PTPN12, PTPN2, PTPN22, PTPRC, PTPRCAP, PTPRJ, PTTG1IP, RAB7A, RABGAP1L, RABGEF1, RAC1, RAC2, RALA, RALGDS, RAPGEF1, RAPGEF2, RASGEF1B, RASGRP3, RB1CC1, RBFOX2, RBKS, RBM38, RBM47, RBP7, RBPJ, REL, RESF1, REV3L, RFTN1, RGS10, RHOB, RHOH, RIN2, RIN3, RIPK2, RIPOR2, RNF125, RNF145, RNF149, RNF19A, RNF19B, RNF213, ROMO1, RORA, RP2, RPL22, RPL27A, RPL3, RPL31, RPL35, RPL36, RPL36A, RPL37, RPL37A, RPL38, RPL39, RPL41, RPL5, RPL8, RPLP2, RPS10, RPS11, RPS16, RPS21, RPS24, RPS26, RPS27, RPS27A, RPS28, RPS29, RPS3, RPS4X, RPS4Y1, RPS6KA3, RPSA, RRAD, RTN4, RUNX1, S100A10, S100A11, S100A4, S100A6, SAMHD1, SAMSN1, SARAF, SATB1, SAV1, SBNO2, SCML4, SDC4, SDF2L1, SEC14L1, SEC61B, SEC61G, SELENOK, SELENOS, SEMA6B, SEPTIN7, SERF2, SERPINB9, SERPING1, SESTD1, SGK1, SGMS2, SH2D2A, SH3BGRL3, SIPA1L1, SIRPA, SKAP1, SLA, SLAMF7, SLC11A1, SLC12A7, SLC15A3, SLC16A10, SLC38A1, SLC39A8, SLC41A2, SLC7A11, SLC7A5, SLC8A1, SLCO3A1, SMAP2, SMARCA2, SMCHD1, SMS, SNX3, SNX8, SNX9, SOCS3, SOD1, SOD2, SOX4, SPAG9, SPATS2L, SPHK1, SPI1, SPIDR, SPINT2, SPOCK2, SPON2, SPRED1, SPRED2, SRC, SRGAP2, SRGN, SRP14, SRSF7, SSBP3, SSH2, ST6GALNAC3, ST8SIA4, STAT1, STAT5A, STK17A, STK17B, STK4, SVIL, SYAP1, SYNE2, SYNGR2, SYTL2, SYTL3, TAB2, TAGAP, TAGLN2, TAPBP, TBC1D8, TBXAS1, TC2N, TCF4, TENT5C, TET2, TEX14, TFEC, TGFBI, THAP2, TIAM1, TIMP1, TJP2, TMA7, TMEM258, TMSB10, TMSB4X, TMX4, TNFAIP2, TNFAIP6, TNFAIP8, TNFRSF10B, TNFRSF1B, TNFSF13B, TNIP1, TNIP3, TOB1, TOM1, TOR3A, TP53BP2, TPM3, TPM4, TPRA1, TPT1, TRAF1, TRAF3, TRAK1, TRIB1, TRIM25, TRIO, TRIP10, TRPS1, TSC22D3, TSPO, TSPYL2, TTYH2, TUBA1B, TUBA1C, TUBA4A, TUBB6, TXN, TXNIP, TXNRD1, TYMP, TYROBP, UBC, UBE2D3, UBE2E1, UBE2E2, UBE2S, UBL5, UFM1, UQCR11, UQCRQ, USP12, UTRN, UTY, VAMP5, VAMP8, VASP, VDR, VEGFA, VIM, VOPP1, VPS13D, VPS37B, VSIR, WARS1, WDR1, WHAMM, WTAP, XCL1, XCL2, YBX3, YES1, YPEL3, YPEL5, YWHAE, ZBTB16, ZBTB20, ZBTB43, ZFAND3, ZFAND5, ZFC3H1, ZFP36, ZFP36L2, ZFY, ZFYVE16, ZHX2, ZMIZ1, ZNF267, ZNF331, ZNF804A, ZNFX1, ZYX
Column: cir-25-0031_table_s3_supps3.xlsx-M1_Liver_vs_Colon-Unnamed_0

Genes (985): ABCA1, ABCC1, ABHD5, ABL2, ABR, ABTB2, ACADVL, ACP5, ADAM10, ADAM17, ADAM9, AFF3, AFF4, AGAP3, AGFG1, AGO2, AGPAT4, AHI1, AHNAK, AHR, AKAP13, ALCAM, ALDOA, ALKBH7, ALOX5AP, ANKH, ANKRD12, ANKRD28, ANKS1A, ANP32B, ANTXR2, ANXA1, ANXA2, ANXA5, AP2A2, AP3B1, APEX1, APLP2, APOC1, APOO, APP, AQP9, ARGLU1, ARHGAP10, ARHGAP15, ARHGAP18, ARHGAP21, ARHGAP26, ARHGAP31, ARHGAP6, ARID1B, ARIH1, ARL15, ARL4A, ARL4C, ARL5B, ARL6IP1, ARL8B, ARPC3, ASAH1, ASAP1, ASMTL, ASPH, ASTL, ATF3, ATF6, ATG7, ATP13A3, ATP1A1, ATP2A2, ATP2B1, ATP5F1A, ATP5F1B, ATP5F1C, ATP5MC2, ATP5MG, ATP5PB, ATP5PO, ATP6V0C, ATP6V1C1, ATP8B4, ATXN1, AUTS2, B2M, B4GALT1, B4GALT5, BACH1, BAG3, BAZ1A, BAZ2B, BCAS2, BCL6, BIN1, BIRC3, BIRC6, BMP2K, BRAF, BTBD7, BTF3, BTG1, BTG2, BZW1, C12orf57, C1orf162, C9orf78, CACYBP, CALHM6, CALM1, CAMK2D, CAVIN2, CCDC88A, CCDC91, CCL2, CCL24, CCL5, CCNH, CCNI, CCT6A, CD109, CD163, CD163L1, CD209, CD247, CD36, CD37, CD3E, CD44, CD48, CD53, CD58, CD69, CD7, CD74, CD84, CD8A, CD93, CD96, CDK14, CDKAL1, CDKN1A, CEBPB, CEBPD, CELF1, CEP170, CERS6, CFD, CHCHD10, CHCHD2, CHMP4B, CHPT1, CHST11, CHSY1, CIRBP, CKLF, CLASP2, CLEC2B, CLIC1, CLIC4, CLIP2, CLTC, CMIP, CNBP, CNIH1, CNOT2, CNPY3, COG5, COLEC12, COLGALT1, COMMD10, COMMD6, COP1, COX4I1, COX5A, COX5B, COX6A1, COX7A2L, COX7C, COXFA4L3, CPEB4, CPNE8, CR1, CRADD, CREBBP, CREBRF, CREM, CRTAP, CRYBG1, CSF1R, CSGALNACT1, CSNK1A1, CST7, CTLA4, CTNNA1, CTSL, CTSW, CUTA, CUX1, CXCL16, CXCL8, CXCR4, CYB5D1, CYBB, CYCS, CYFIP1, CYP51A1, CYRIA, CYRIB, CYSLTR2, CYTH1, CYTIP, DAB2, DAPK1, DAPP1, DAZAP2, DBI, DDIT4, DDX5, DENND1A, DENND4A, DENND5A, DIAPH2, DICER1, DIP2B, DISC1, DMXL2, DNAJA1, DNAJB1, DNAJB4, DNAJC5, DNASE1L3, DOCK10, DOCK11, DOCK2, DOCK4, DOCK5, DOT1L, DPYD, DSE, DUSP5, DUSP6, DYM, DYRK1A, EDEM1, EEF1A1, EEF1B2, EEF1D, EEF1G, EEF2, EEPD1, EGR1, EGR2, EGR3, EHBP1L1, EHD1, EIF1, EIF3E, EIF3F, EIF3G, EIF3H, EIF3K, EIF3L, EIF3M, EIF4A1, EIF4A3, EIF4G3, ELF1, ELF2, ELMO1, EMD, EMILIN2, EMP1, EMP3, ENPP2, EPAS1, EPB41L3, ERBIN, ERC1, EREG, ERI1, ERN1, ERO1B, ERP29, ESYT2, ETHE1, ETS1, ETV6, EVI2B, EVI5, EXOC4, EXT1, F13A1, FAM107B, FAM177A1, FAM20A, FAU, FBXO11, FBXO34, FBXW11, FCHO2, FCHSD2, FGD4, FGFR1, FHIT, FKBP4, FLNA, FLOT1, FMN1, FNBP1, FNDC3A, FNDC3B, FNIP1, FNIP2, FOLR2, FOSB, FOXN3, FOXO1, FOXO3, FOXP1, FRMD4B, FRY, FSIP1, FTH1, FTL, FXYD5, FYN, GAB2, GABARAP, GABARAPL1, GAPDH, GAS7, GCH1, GCLC, GCNT2, GDI2, GFOD1, GFRA2, GK, GLUD1, GMDS, GNA12, GNAQ, GNB1, GNLY, GPAT3, GPCPD1, GPR65, GPX4, GRB2, GRK2, GRK3, GTF3A, GTPBP1, GUK1, GZMK, H2AZ1, H3-3B, HADHA, HCK, HCLS1, HDAC4, HEATR5B, HECA, HERPUD1, HES4, HEXA, HIGD2A, HINT1, HIPK2, HIPK3, HIVEP1, HIVEP2, HLA-A, HLA-B, HLA-C, HLA-DPA1, HLA-DPB1, HLA-DQA1, HLA-DQB1, HLA-DQB2, HLA-DRA, HLA-DRB5, HLA-E, HMGB1, HMGN1, HMGN2, HNRNPC, HNRNPDL, HNRNPL, HNRNPU, HOMER1, HOOK3, HSD17B11, HSP90AA1, HSP90AB1, HSPA1A, HSPA1B, HSPA5, HSPA6, HSPA8, HSPB1, HSPD1, HSPE1, HSPH1, HTT, ICAM1, ID2, ID3, IER3, IFITM1, IGBP1, IGF2R, IL10RA, IL18, IL18R1, IL1R2, IL1RAP, IL1RN, IL2RG, IL32, IL6R, IL6ST, IL7R, INSIG1, INTS6, IQGAP1, IQGAP2, IRAK2, IRAK3, IRS2, ISG20, ITGA9, ITM2B, ITPR1, ITPR2, ITSN1, IVNS1ABP, JAML, JARID2, JCHAIN, JDP2, JMY, KCNE1, KCTD12, KDM4C, KDM6A, KIF1B, KLF4, KLF7, KLRB1, KLRD1, KLRK1, KMO, KMT2C, KMT2E, KYNU, LAPTM4A, LAPTM5, LARP4B, LATS2, LDHA, LDHB, LDLR, LDLRAD3, LDLRAD4, LEPROTL1, LGMN, LHFPL2, LHFPL6, LILRB1, LILRB5, LIMD2, LMNA, LPCAT1, LPP, LPXN, LRBA, LRMDA, LRP1, LRRFIP1, LYN, LYVE1, MACF1, MAML2, MAML3, MAN1A1, MANBA, MAP1LC3B, MAP2K3, MAP3K1, MAP3K20, MAP3K5, MAPK6, MAPKAPK2, MB21D2, MBNL1, MCOLN2, MCTP1, ME1, MED13, MED13L, MERTK, METRNL, MGAT5, MIDEAS, MITF, MKNK1, MKNK2, MMP19, MOB3B, MPC2, MPEG1, MRC1, MRPL18, MRTFA, MS4A4A, MS4A4E, MT2A, MTSS1, MXD1, MYL12A, MYL12B, MYLIP, MYO5A, MYO9A, MZT2B, N4BP1, NABP1, NACA, NAIP, NAMPT, NBPF26, NCOA3, NCOA4, NCOR2, NET1, NFATC1, NFE2L2, NFIL3, NFKB1, NFKBID, NFKBIE, NFKBIZ, NHSL1, NIBAN1, NISCH, NKG7, NME2, NOCT, NOTCH2, NOTCH2NLC, NPHS1, NPIPB5, NPL, NPM1, NPTN, NR4A3, NRP1, NSA2, NSMCE2, NT5C2, NUCLEOLIN, NUFIP2, NUMB, OGFRL1, OGT, OPA3, OSTC, OSTF1, PABPC1, PACSIN2, PAK1, PALLD, PAPSS2, PARK7, PARP8, PBX4, PCNX1, PDCD4, PDCL3, PDE4D, PDE7B, PDGFC, PEAK1, PELI1, PFDN5, PFKFB3, PGK1, PHACTR2, PHC2, PHLPP1, PI4KA, PID1, PIK3AP1, PIK3R5, PIKFYVE, PIM3, PITPNA, PLAAT4, PLCL2, PLD3, PLEK, PLEKHM2, PLIN2, PLTP, PLXDC2, PLXNC1, PMP22, PPARD, PPARG, PPDPF, PPIA, PPM1L, PPP1R15B, PPP2R2A, PPP3CA, PPP3R1, PRDM1, PREX1, PRKAG2, PRKCA, PRKCE, PRKN, PRMT9, PSD3, PSEN1, PSME1, PSMG2, PTGER2, PTGES3, PTGS2, PTMA, PTPN1, PTPN12, PTPRCAP, PTPRJ, QKI, RAB10, RAB11A, RAB31, RAB7A, RAB7B, RABGEF1, RAC2, RACK1, RAD51B, RALGDS, RAN, RAP1B, RAPGEF1, RAPGEF2, RAPH1, RASGEF1B, RASSF5, RB1, RBBP8, RBIS, RBKS, RBM3, RBM38, RBM47, RBM8A, RBMS1, RBPJ, RCAN1, RERE, REV3L, RFX2, RGCC, RGL1, RGS10, RHEB, RHOB, RHOC, RHOQ, RIN2, RIN3, RNASE1, RNASEK, RNF125, RNF145, RNF149, RNF213, RNF7, RORA, RPL10, RPL10A, RPL11, RPL12, RPL13, RPL13A, RPL14, RPL15, RPL17, RPL18, RPL18A, RPL19, RPL22, RPL23, RPL23A, RPL24, RPL26, RPL27, RPL28, RPL29, RPL3, RPL30, RPL31, RPL32, RPL34, RPL35, RPL35A, RPL36, RPL36A, RPL36AL, RPL37, RPL38, RPL39, RPL4, RPL5, RPL6, RPL7, RPL7A, RPL8, RPL9, RPLP0, RPLP1, RPLP2, RPS11, RPS12, RPS13, RPS14, RPS15, RPS15A, RPS16, RPS17, RPS18, RPS19, RPS2, RPS20, RPS21, RPS23, RPS24, RPS25, RPS26, RPS27, RPS27A, RPS28, RPS3, RPS3A, RPS4X, RPS5, RPS6, RPS7, RPS8, RPSA, RRBP1, RRP12, RSL1D1, RSL24D1, RTN4, RTRAF, RUBCNL, RUNX1, RYBP, S100A9, SAMD4A, SARAF, SASH1, SAT1, SAV1, SBF2, SDS, SEC11A, SELENOK, SELENOP, SEMA4A, SEMA6B, SEPTIN11, SEPTIN6, SERP1, SERPINA1, SESTD1, SGMS1, SGMS2, SH2B3, SH2D2A, SH3BGRL, SH3PXD2B, SIK2, SIK3, SIPA1L1, SKAP1, SKI, SKP1, SLAMF7, SLC11A1, SLC12A7, SLC16A10, SLC25A13, SLC25A3, SLC25A5, SLC25A6, SLC39A11, SLC39A8, SLC40A1, SLC4A7, SLC6A6, SLC8A1, SLC9A9, SLCO2B1, SLCO3A1, SMCHD1, SMDT1, SMG7, SNRPD2, SNU13, SNX13, SNX29, SNX9, SOD1, SOD2, SON, SPAG9, SPCS1, SPEN, SPIB, SPIDR, SPINT2, SPOCK2, SPON2, SPPL3, SPRED1, SPRED2, SRGAP2, SRGAP2B, SRGN, SRP14, SRSF2, SRSF5, SSBP2, SSR2, SSR3, ST13, ST3GAL6, ST6GALNAC3, ST8SIA4, STAB1, STAG1, STAG2, STARD13, STK10, STK17A, SUB1, SUMF1, SUMO2, SUPT4H1, SUSD6, SVIL, SYNE2, SYNGR2, TAB2, TAF4B, TANK, TAOK3, TASL, TBC1D14, TBC1D22A, TBC1D5, TBC1D9, TBXAS1, TCF12, TCF4, TCIRG1, TENT5C, TET2, TET3, TFRC, TGFBI, TGFBR2, THADA, THBS1, TIAM1, TJP2, TKT, TLE4, TLN1, TMA7, TMEM123, TMEM131, TMEM165, TMEM176A, TMEM176B, TMEM59, TNFAIP2, TNFAIP3, TNFAIP8, TNFRSF10B, TNFSF9, TNIP3, TNRC18, TNS3, TOB1, TOM1, TOMM22, TOMM7, TP53BP2, TPI1, TPRA1, TPT1, TRA2A, TRAF1, TRAF3, TRAK1, TRAPPC9, TRIM25, TRIO, TRIP12, TRPS1, TSC22D2, TSPYL2, TTN, TTYH3, TUBA1A, TUBA1B, TUBA4A, TUBB4B, TXNRD1, TYMP, UBA52, UBAC2, UBAP1, UBAP2L, UBB, UBC, UBE2E1, UBE2E2, UBE2F, UBE2S, UBE2W, UBL3, UBR5, UFC1, UQCRB, UQCRFS1, UQCRH, USP12, USP36, USP9X, UST, UTRN, UXT, VAV3, VCAN, VDAC2, VOPP1, VPS13B, VTI1A, WASHC2A, WDFY3, WDFY4, WDR26, WNT2B, WTAP, WWOX, XCL2, YBX1, YWHAG, ZBTB10, ZBTB20, ZC3H12C, ZEB2, ZFAND2A, ZFAND3, ZFHX3, ZFP36L2, ZFX, ZHX2, ZMIZ1, ZMYM2, ZNF267, ZNF33A, ZNF407, ZNF438, ZNF609, ZSWIM6
Column: cir-25-0031_table_s3_supps3.xlsx-M2_Liver_vs_Colon-Unnamed_0

Paper: PMC12580778
